Source: Rummagene, which extracts columns of genes from supplementary tables. Genes are given as human symbols even where the study used another organism, and not in the table's order.

Genes (25): ARID2 BRAF CCNQ CDK4 CDKN2A CNOT9 CTNNB1 DDX3X EZH2 FBXW7 HRAS IDH1 KIT KRAS MAP2K1 MSR1 NF1 NRAS PPP6C PTEN RAC1 RASA2 RB1 TP53 TPTE
Column: PATH-259-56-s006.xlsx-Table_S4-Supplementary_Table_S4_A_summary_of_all_mutation_calls_made_in_this_study_that_were_protein_changing_and_in_melanoma_genes; PATH-259-56-s006.xlsx-Table_S4-Unnamed_30
Caption: Table S4. Summary of all mutation calls made in this study that were protein changing and in melanoma genes  Click here for additional data file

Genes (1048): AADACL2 AADACL3 ABAT ABCA13 ABCA4 ABCC11 ABCC4 ABCD1 ABL1 ABLIM1 ACAN ACD ACOT11 ACSL6 ACTA2 ACTR1A ACVR1B ACVR2A ADAM29 ADAM30 ADAMTS18 ADAR ADCK2 ADCY7 ADGB ADGRG4 ADGRL2 AFDN AFF2 AFF4 AGAP2 AGBL1 AGBL5 AGPS AHCTF1 AHDC1 AHNAK AJUBA AKAP9 AKT1 AKT2 AKT3 ALK ALOX5AP ALPK1 AMER1 AMIGO2 AMPD1 ANGEL1 ANGEL2 ANGPT1 ANK3 ANKRD24 ANKRD35 ANKS1B ANKS4B ANO9 ANXA9 AOX1 APBA1 APC APOO AQR AR ARFGEF2 ARHGAP15 ARHGAP17 ARHGAP21 ARHGAP29 ARHGAP35 ARHGEF2 ARHGEF28 ARID1A ARID1B ARID2 ARIH2 ARSG ART3 ASGR1 ASIC1 ASIC2 ASPM ASTN2 ASXL1 ASXL2 ATAD1 ATF6B ATM ATP12A ATP1B4 ATP2A2 ATP2B3 ATP6AP1 ATR ATRX AUTS2 AVIL AXIN1 AXIN2 B2M B4GALT5 BABAM2 BAP1 BAZ2B BCAS2 BCL11A BCL2 BCL2L12 BCL2L14 BCL3 BCL9L BCLAF1 BCOR BLM BMPR2 BNC2 BPTF BRAF BRCA1 BRCA2 BRD7 BRDT BRWD1 BST1 BUB1B C10orf120 C10orf90 C1S C1orf116 C4A CACNG5 CADM2 CALML4 CAMK2A CAMKV CAMTA1 CARD10 CARF CARM1 CARMIL2 CASKIN1 CASP1 CASP5 CASP8 CATSPER3 CBARP CBFB CBLB CCDC141 CCDC171 CCDC178 CCDC28A CCDC62 CCND1 CCND2 CCNI CCNQ CCSER1 CCT8L2 CD1D CD274 CD48 CD58 CDC27 CDH1 CDH13 CDH2 CDH4 CDH8 CDHR5 CDK12 CDK4 CDK6 CDK8 CDKL4 CDKN1A CDKN1B CDKN2A CDKN2B CDKN2C CDX2 CELA2B CELA3A CELA3B CEP290 CEP41 CERKL CERS2 CFAP107 CFAP418 CFI CHD3 CHD6 CHD9 CHEK2 CHST8 CIC CLCC1 CLPTM1L CNOT3 CNOT9 CNTFR CNTN4 CNTNAP2 COBL COL11A1 COL1A1 COL2A1 COL3A1 COL4A5 COL6A3 COL6A5 COL9A2 CPM CRB1 CREB1 CREB3 CREBBP CRLF2 CRTC3 CRYM CSDE1 CSF2RA CSF3R CSMD1 CSMD3 CTCF CTDSP2 CTLA4 CTNNA3 CTNNB1 CUX1 CXCL10 CXCL12 CXCR4 CYLD CYP2C9 DAB1 DACH2 DAXX DCC DCDC2 DDR2 DDX3X DEAF1 DEFB115 DEFB125 DENND2A DENND2C DENND5A DFFB DGKI DHX8 DICER1 DIO2 DLG2 DLG5 DNAH1 DNAH17 DNAH6 DNAJC11 DNM3 DNMT3A DOCK2 DPH3 DPH7 DPYD DSCAM DUSP29 DXO DYRK1A EBI3 ECT2L EDN1 EEF1A1 EEF1AKMT3 EGFR EHHADH EIF2AK1 EIF2AK3 EIF4G1 EIF4G3 ELAC1 ELAPOR1 ELAVL4 ELF3 EML4 ENTHD1 ENTREP2 EP300 EPHA3 EPHA6 EPM2AIP1 ERBB2 ERBB3 ERBB4 ERCC2 ERCC4 ERVMER34-1 ESR1 ESRRG ESS2 EXOC6B EYS EZH2 EZR F13A1 F3 F5 FANCA FANCC FANCD2 FANCD2OS FANCE FANCF FANCG FANCI FAS FAT1 FAT2 FBF1 FBXL2 FBXW7 FCRL1 FCRL4 FERMT1 FGF19 FGF9 FGFR1 FGFR2 FGFR3 FGFR4 FITM1 FLG FLT3 FN1 FOXA1 FOXA2 FOXL2 FOXN3 FOXP1 FRMD3 FRMPD2 FRYL FSIP1 FSTL5 FUBP1 FYB1 G6PD GAB2 GABRA6 GABRB2 GATA3 GATA6 GATAD1 GBA2 GFPT1 GFPT2 GFRA2 GLRA3 GNA11 GNA14 GNAI2 GNAQ GNAS GPAM GPC4 GPC5 GPS2 GPSM2 GRB2 GRIN2A H3-3A H3-3B H3-5 HAPLN1 HAS3 HBD HCN1 HDAC9 HDLBP HERC5 HHLA1 HIVEP1 HMCN1 HNF1A HNF4A HOXA3 HRAS HRNR HTT HUWE1 HYDIN IDH1 IDH2 IFI16 IFI27 IFI27L1 IFI30 IFI35 IFI44 IFI44L IFI6 IFIH1 IFIT1 IFIT1B IFIT2 IFIT3 IFITM1 IFITM2 IFNA1 IFNA14 IFNA2 IFNA21 IFNA4 IFNA5 IFNA6 IFNA8 IFNAR1 IFNAR2 IFNB1 IFNE IFNG IFNGR1 IFNGR2 IFNK IFNL1 IFNL2 IFNLR1 IFNW1 IFRD1 IFRD2 IFT80 IGF1R IKBKB IKBKG IL10RA IL10RB IL11RA IL12A IL12B IL13RA1 IL15 IL18RAP IL20RA IL20RB IL21R IL22RA2 IL2RB IL2RG IL31RA IL33 IL36A IL3RA IL4R IL5RA IL6 IL6R IL7R IL9R INCENP INSC INSRR INTS3 IPO11 IPO9 IQSEC3 IREB2 IRF1 IRF2 IRF2BP1 IRF2BP2 IRF3 IRF4 IRF5 IRF6 IRF7 IRF8 IRF9 IRGM IRS2 ISG15 ITGA4 ITGA9 ITSN1 JAK1 JAK2 JAKMIP1 JARID2 JUN KANK2 KAT6A KCNC3 KCNE1 KCNH1 KCNK12 KCNQ3 KCTD20 KCTD21 KDM5C KDM6A KDR KEAP1 KEL KIAA1217 KIF6 KIT KLF4 KLF5 KLF6 KLHDC7A KLHDC8B KLHL1 KLHL2 KMT2C KMT2D KMT2E KNSTRN KRAS LARGE1 LARP1B LDLR LEPR LETM1 LFNG LIMD1 LIPT1 LLGL1 LMNTD2 LNPEP LPAR3 LPCAT3 LRP1 LRP11 LRP1B LRP6 LRPPRC LRRC37A3 LRRC56 LSAMP LTBP1 LTO1 LY96 LYN LYPD6 LZTR1 MACROD2 MAGEC3 MAGEE1 MAGI2 MAP2K1 MAP2K2 MAP2K4 MAP3K1 MAP3K13 MAP3K4 MAP3K5 MAP3K9 MAPK1 MAPKAP1 MARCHF4 MARCHF7 MARCHF9 MAS1 MAX MBD1 MBOAT2 MDM2 MDM4 MECOM MED12 MED23 MEGF11 MEGF8 MELK MEN1 MET METTL1 METTL24 MFNG MGAT4B MGAT4C MGAT5 MGMT MINDY1 MITF MKLN1 MLC1 MLH1 MLLT1 MLLT11 MN1 MPL MR1 MRPL30 MRPL33 MRPS25 MRPS31 MRPS33 MRPS5 MRTFA MSANTD2 MSH2 MSH3 MSI2 MSR1 MTAP MTOR MTSS1 MTURN MUC12 MUC17 MUC5B MX1 MYB MYC MYCL MYCN MYOF MYOM1 NARS2 NATD1 NBEAL1 NBPF10 NBPF12 NBPF20 NCK1 NCOR1 NDUFB2 NDUFB9 NEBL NEK10 NELL1 NEURL4 NEXN NF1 NF2 NFATC4 NFE2L2 NFIB NFKBIE NIPAL2 NIPBL NKX2-1 NKX3-1 NMT2 NOTCH1 NOTCH2 NOTCH3 NOTCH4 NOX5 NPAS2 NPAS3 NRAS NRK NTN4 NTRK1 NTRK2 NUGGC NUP107 NUP210L NUP98 NUTM1 NYAP2 OAS1 OLFML2B OR13C3 OR13C9 OR1L1 OR2Y1 OR4D5 OR4F6 OR4Q3 ORC6 OS9 OSBP2 OXA1L OXNAD1 PACSIN2 PAK3 PAK6 PALB2 PAX5 PBRM1 PCBP1 PCDH15 PCDH18 PCDH7 PCDH9 PCDHA1 PCDHA2 PCDHA3 PCDHA9 PCDHAC2 PCDHB12 PCDHB5 PCDHB6 PCDHGA1 PCDHGA12 PCDHGC5 PCED1B PCSK5 PDCD1LG2 PDE4C PDE4D PDGFRA PDILT PDP1 PER1 PFKP PGM5 PGS1 PHACTR2 PHB2 PHF6 PHOX2B PHRF1 PIAS1 PIAS4 PIK3C2B PIK3C2G PIK3CA PIK3CB PIK3R1 PIK3R2 PIWIL3 PKD1 PKHD1 PKP4 PLCB1 PLCG1 PLEKHB2 PLEKHG6 PLEKHM1 PLGRKT PLPP4 PLPP7 PMP22 PMS2 PODXL2 POLE POLQ POLR2A POLR2B POM121 POT1 POU6F2 PPIAL4G PPM1B PPM1D PPM1L PPP2R1A PPP3CA PPP6C PPWD1 PRDM1 PRDM2 PRELID3A PREX2 PRG4 PRIM2 PRKAR1A PRKCD PRKN PROX1 PRR5L PRRC2C PRUNE1 PSD3 PSG4 PSIP1 PSME1 PSME2 PTCH1 PTDSS2 PTEN PTGS1 PTPN11 PTPN6 PTPRB PTPRD PTPRK PTPRN2 PTPRQ PVALB PYHIN1 QKI RAB19 RAC1 RAD21 RAD51B RAD51C RAF1 RAMP3 RANBP17 RAP1B RAPGEF1 RAPGEF5 RASA1 RASA2 RASGRF1 RASSF2 RASSF7 RB1 RBFOX1 RBKS RBM10 RCAN2 RELN REPS1 RERGL RESP18 RET RETREG3 RFTN1 RGS3 RGS7 RHOA RIGI RIMBP2 RIMS2 RIPK1 RNF114 RNF31 RNF34 RNF43 RNH1 ROBO1 ROBO2 ROCK1 RORB ROS1 RPH3AL RPL5 RPS27 RRN3 RUNX1 RXYLT1 SASS6 SCAF1 SCARA5 SCFD2 SCOC SDCCAG8 SDHD SEC24D SEMA6D SERPINB3 SETBP1 SETD2 SETD7 SETDB1 SF3B1 SGCD SGIP1 SGK2 SHROOM2 SIAH3 SIRPB1 SIRT5 SIRT7 SKIC2 SLAMF8 SLC10A6 SLC10A7 SLC14A2 SLC22A25 SLC24A4 SLC26A7 SLC27A3 SLC35E3 SLC39A11 SLC40A1 SLC4A10 SLC6A18 SLC6A19 SLC7A13 SLC7A7 SLC9A8 SLC9C1 SLCO1A2 SLIT2 SMAD2 SMAD3 SMAD4 SMARCA4 SMARCB1 SMARCD1 SMC4 SMO SNAPC3 SNX2 SNX29 SNX31 SOCS1 SOCS3 SORBS2 SOS1 SOS2 SOX10 SOX2 SOX9 SP110 SP140 SPATA16 SPATA2 SPC24 SPEN SPOCK2 SPOP SPRED1 SPTA1 SQSTM1 SRGAP3 SRP19 SSTR4 SSTR5 STAC STAG1 STAG2 STAT1 STAT2 STAT3 STAT4 STK11 STXBP5L SUFU SVEP1 SYCP1 SYK SYNE1 SYT16 TACC1 TACR3 TAOK1 TATDN1 TBC1D3B TBC1D3G TBL1XR1 TBX21 TBX3 TCF12 TCF4 TCF7L2 TDRD10 TDRD9 TENM1 TENM3 TERT TET2 TEX11 TEX14 TFAP2C TFEC TGDS TGFBR2 TGIF1 THADA THRB THSD7B TIAM1 TICRR TIFA TIGIT TIMP2 TJP2 TLR4 TM2D1 TMEM131 TMEM216 TMEM240 TMEM50B TMEM63C TNFRSF1A TOX TP53 TP53BP1 TPR TPTE TPTE2 TRAF6 TRAF7 TRAIP TRAPPC9 TRERF1 TRIM69 TRPA1 TRPC3 TRPC5 TRPM3 TRRAP TSC1 TSC2 TSGA10 TSHZ2 TSPAN9 TTC39B TTN TYK2 U2AF1 UBC UBR3 UBR5 UGGT2 UGT8 UNK USP35 USP6 USP9X UTP20 VAT1 VCP VDR VEGFC VHL VIM WASF3 WDPCP WDR12 WHR1 WNK1 WRAP53 WT1 WWC1 XBP1 XG XRN1 YIPF5 ZBTB20 ZBTB22 ZBTB40 ZBTB7C ZFP36L2 ZFP41 ZFX ZHX3 ZMAT3 ZMYND12 ZNF208 ZNF276 ZNF300 ZNF431 ZNF514 ZNF638 ZNF695 ZNF710 ZNF746 ZNF831
Column: PATH-259-56-s004.xlsx-Table_S3-Unnamed_6
Caption: indels; range 0 to 72 mutations/MB (see Materials and methods and supplementary material, Table **[Link]**)  Table S3. Summary of all mutation calls made in this study including those in non‐coding regions  Click here for additional data file

Genes (558): ABL1 ACAN ACD ACVR1B ACVR2A ADAM29 ADAMTS18 ADAR AFDN AFF4 AHCTF1 AHNAK AJUBA AKAP9 AKT1 AKT2 AKT3 ALK ALPK1 AMER1 ANK3 ANKRD35 AOX1 APC AQR AR ARFGEF2 ARHGAP21 ARHGAP29 ARHGAP35 ARHGEF2 ARID1A ARID1B ARID2 ASPM ASXL1 ASXL2 ATF6B ATM ATP1B4 ATP2A2 ATR ATRX AXIN1 AXIN2 B2M BAP1 BAZ2B BCL11A BCL2L12 BCL3 BCL9L BCLAF1 BCOR BLM BMPR2 BNC2 BPTF BRAF BRCA1 BRCA2 BRD7 BRWD1 BUB1B C1orf116 CAMTA1 CASP1 CASP8 CBFB CBLB CCDC28A CCND1 CCND2 CCNQ CD1D CD274 CD48 CD58 CDC27 CDH1 CDH2 CDK12 CDK4 CDK6 CDK8 CDKN1A CDKN1B CDKN2A CDKN2B CDKN2C CDX2 CELA3B CEP290 CHD3 CHD6 CHD9 CHEK2 CIC CLCC1 CNOT3 CNOT9 CNTFR COL11A1 COL1A1 COL2A1 COL6A3 COL9A2 CREB1 CREB3 CREBBP CRLF2 CRTC3 CRYM CSF2RA CSF3R CSMD1 CTCF CTLA4 CTNNB1 CUX1 CXCL10 CXCL12 CXCR4 CYLD DAXX DCC DDR2 DDX3X DICER1 DLG2 DNAH17 DNAJC11 DNMT3A DOCK2 DPH3 EBI3 ECT2L EEF1A1 EGFR EHHADH EIF2AK3 EIF4G1 EIF4G3 ELAVL4 ELF3 EMG1 EP300 EPHA3 ERBB2 ERBB3 ERBB4 ERCC2 ERCC4 ESR1 EYS EZH2 F3 F5 FANCA FANCC FANCD2 FANCE FANCF FANCG FANCI FAS FAT1 FAT2 FBXW7 FCRL1 FCRL4 FGFR1 FGFR2 FGFR3 FGFR4 FLT3 FN1 FOXA1 FOXA2 FOXL2 FOXP1 FRYL FSIP1 FUBP1 GAB2 GABRA6 GATA3 GATA6 GATAD1 GNA11 GNAI2 GNAQ GNAS GPS2 GRB2 GRIN2A H3-3A H3-3B H3-5 HBD HDAC9 HDLBP HMCN1 HNF1A HNF4A HRAS HRNR HYDIN IDH1 IDH2 IFI16 IFI27 IFI30 IFI35 IFI44 IFI44L IFI6 IFIH1 IFIT1 IFIT1B IFIT2 IFIT3 IFITM1 IFITM2 IFNA1 IFNA14 IFNA2 IFNA21 IFNA4 IFNA5 IFNA6 IFNA8 IFNAR1 IFNAR2 IFNB1 IFNE IFNG IFNGR1 IFNGR2 IFNK IFNL1 IFNL2 IFNLR1 IFNW1 IFRD1 IFRD2 IFT80 IKBKB IKBKG IL10RA IL10RB IL11RA IL12A IL12B IL13RA1 IL15 IL20RA IL20RB IL21R IL22RA2 IL2RB IL2RG IL31RA IL36A IL3RA IL4R IL5RA IL6 IL6R IL7R IL9R IREB2 IRF1 IRF2 IRF2BP1 IRF2BP2 IRF3 IRF4 IRF5 IRF6 IRF7 IRF8 IRF9 IRGM IRS2 ISG15 ITGA4 ITGA9 ITSN1 JAK1 JAK2 JUN KAT6A KCNQ3 KDM5C KDM6A KDR KEAP1 KEL KIT KLF4 KLF6 KMT2C KMT2D KMT2E KNSTRN KRAS LEPR LFNG LNPEP LRP6 LRPPRC LRRC37A3 LSAMP LZTR1 MAGEC3 MAGI2 MAP2K1 MAP2K2 MAP2K4 MAP3K1 MAP3K13 MAP3K4 MAP3K5 MAP3K9 MAX MBD1 MDM2 MDM4 MECOM MED12 MED23 MEN1 MET MFNG MITF MLH1 MLLT11 MPL MRPL30 MRPL33 MRPS31 MRPS5 MRTFA MSH2 MSH3 MSR1 MTOR MUC17 MX1 MYB MYC MYCL MYCN NBPF10 NCOR1 NDUFB9 NF1 NF2 NFATC4 NFE2L2 NFIB NFKBIE NIPBL NKX2-1 NKX3-1 NOTCH1 NOTCH2 NOTCH3 NOTCH4 NPAS3 NRAS NTN4 NTRK1 NTRK2 NUGGC NUP107 NUP210L NUP98 NUTM1 OAS1 OLFML2B OR2Y1 OXA1L OXNAD1 PAK3 PALB2 PAX5 PBRM1 PCBP1 PCDH18 PCDHA2 PCDHB12 PCDHGA1 PCED1B PDCD1 PDGFRA PER1 PHF6 PHOX2B PIAS1 PIAS4 PIK3C2B PIK3C2G PIK3CA PIK3CB PIK3R1 PLCB1 PLCG1 PMS2 POLE POLQ POLR2A POLR2B POM121 POT1 PPIAL4G PPM1B PPP2R1A PPP6C PRDM1 PRDM2 PREX2 PRG4 PRKAR1A PRKCD PSG4 PSIP1 PSME1 PTCH1 PTEN PTGS1 PTPN11 PTPRB PTPRK PYHIN1 QKI RAC1 RAD21 RAD51C RAF1 RANBP17 RAPGEF5 RASA1 RASA2 RASSF2 RB1 RBM10 RCAN2 RELN RET RGS3 RHOA RIGI RIPK1 RNF43 ROBO1 ROBO2 ROS1 RPL5 RPS27 RUNX1 SDHD SEC24D SERPINB3 SETBP1 SETD2 SETDB1 SF3B1 SIRPB1 SLC27A3 SLIT2 SMAD2 SMAD3 SMAD4 SMARCA4 SMARCB1 SMARCD1 SMO SNX31 SOCS1 SOCS3 SOS1 SOS2 SOX10 SOX2 SOX9 SP110 SPEN SPOP SPRED1 SPTA1 SQSTM1 STAG1 STAG2 STAT1 STAT2 STAT3 STAT4 STK11 SUFU SVEP1 SYK SYNE1 TACC1 TAOK1 TBC1D3B TBL1XR1 TBX21 TBX3 TCF12 TCF4 TCF7L2 TDRD9 TERT TET2 TGFBR2 TGIF1 TJP2 TLR4 TM2D1 TMEM216 TNFRSF1A TP53 TP53BP1 TPTE TPTE2 TRAF6 TRAF7 TRAIP TRERF1 TRPA1 TRRAP TSC1 TSC2 TTN TYK2 U2AF1 UBC UBR5 UGGT2 USP6 USP9X VDR VHL VIM WASF3 WDR12 WHR1 WNK1 WT1 XBP1 XRN1 ZBTB20 ZFP36L2 ZFX ZNF638 ZNF831
Column: PATH-259-56-s003.xlsx-Table_S6-Unnamed_1
Caption: 6q, 9 and 10 were more commonly deleted (Figure 4A and supplementary material, Table **S6**)  Table S6. Summary of copy number events that alter whole cancer/melanoma genes  Click here for additional data file

Genes (153): ADAMTS18 AHNAK AKAP9 ANK3 APC ARID1A ARID1B ARID2 ASPM ASXL1 ASXL2 ATM ATRX AXIN1 AXIN2 BAP1 BAZ2B BCL9L BCLAF1 BPTF BRAF BRCA1 BRD7 CCND1 CCNQ CDH2 CDK12 CDKN2A CDKN2C CDX2 CEP290 CHD3 CHD6 CHD9 CIC CNOT3 COL6A3 CREB1 CREBBP CRYM CSF2RA CSMD1 DDR2 DDX3X DICER1 DNMT3A DOCK2 EEF1A1 EIF4G1 ERBB2 ERBB3 ERCC4 EZH2 FANCG FAS FAT1 FAT2 FBXW7 FOXP1 GATA3 GNA11 HMCN1 HRNR IFI30 IFI35 IFIH1 IFIT1B IFITM1 IL2RG IRF2BP1 IRF3 IRF9 IRS2 ITGA4 JUN KAT6A KCNQ3 KDM5C KEAP1 KIT KLF6 KMT2C KMT2D KMT2E KRAS LFNG LNPEP LSAMP LZTR1 MAGEC3 MAP2K1 MAP2K2 MAP2K4 MAP3K13 MAP3K5 MED23 MEN1 MUC17 MYC NCOR1 NF1 NIPBL NOTCH1 NUGGC PAK3 PBRM1 PCDHA2 PIK3C2B PIK3R1 POLE POLQ POLR2A PRDM2 PRKAR1A PSIP1 PTEN PTPRK RANBP17 RASA2 RGS3 ROBO1 ROS1 RPL5 RUNX1 SETD2 SETDB1 SF3B1 SMARCA4 SOS1 SPEN SPRED1 SPTA1 STAG1 STAG2 SVEP1 SYNE1 TCF7L2 TGFBR2 TP53 TP53BP1 TPTE TPTE2 TRAF7 TRPA1 TSC1 TTN UBR5 USP9X VDR WASF3 WNK1 WT1 XBP1
Column: PATH-259-56-s002.xlsx-Table_S5-Unnamed_4
Caption: indels; range 0 to 72 mutations/MB (see Materials and methods and supplementary material, Table **[Link]**)  Table S5. Summary of all indel calls made in this study  Click here for additional data file

Genes (550): ABL1 ACAN ACD ACVR1B ACVR2A ADAM29 ADAMTS18 ADAR AFDN AFF4 AHCTF1 AHNAK AJUBA AKAP9 AKT1 AKT2 AKT3 ALK ALPK1 AMER1 ANK3 ANKRD35 AOX1 APC AQR AR ARFGEF2 ARHGAP21 ARHGAP29 ARHGAP35 ARHGEF2 ARID1A ARID1B ARID2 ASPM ASXL1 ASXL2 ATF6B ATM ATP1B4 ATP2A2 ATR ATRX AXIN1 AXIN2 B2M BAP1 BAZ2B BCL11A BCL2L12 BCL3 BCL9L BCLAF1 BCOR BLM BMPR2 BNC2 BPTF BRAF BRCA1 BRCA2 BRD7 BRWD1 BUB1B C1orf116 CAMTA1 CASP1 CASP8 CBFB CBLB CCDC28A CCND1 CCND2 CCNQ CD1D CD274 CD48 CD58 CDC27 CDH1 CDH2 CDK12 CDK4 CDK6 CDK8 CDKN1A CDKN1B CDKN2A CDKN2B CDKN2C CDX2 CELA3B CEP290 CHD3 CHD6 CHD9 CHEK2 CIC CLCC1 CNOT3 CNOT9 CNTFR COL11A1 COL1A1 COL2A1 COL6A3 COL9A2 CREB1 CREB3 CREBBP CRLF2 CRTC3 CRYM CSF2RA CSF3R CSMD1 CTCF CTNNB1 CUX1 CXCL10 CXCL12 CXCR4 CYLD DAXX DCC DDR2 DDX3X DICER1 DLG2 DNAH17 DNAJC11 DNMT3A DOCK2 EBI3 ECT2L EEF1A1 EGFR EHHADH EIF2AK3 EIF4G1 EIF4G3 ELAVL4 ELF3 EMG1 EP300 EPHA3 ERBB2 ERBB3 ERBB4 ERCC2 ERCC4 ESR1 EYS EZH2 F3 F5 FANCA FANCC FANCD2 FANCE FANCF FANCG FANCI FAS FAT1 FAT2 FBXW7 FCRL1 FCRL4 FGFR1 FGFR2 FGFR3 FGFR4 FLT3 FN1 FOXA1 FOXA2 FOXL2 FOXP1 FRYL FSIP1 FUBP1 GABRA6 GATA3 GATA6 GATAD1 GNA11 GNAI2 GNAQ GNAS GPS2 GRB2 GRIN2A H3-3A H3-3B H3-5 HBD HDAC9 HDLBP HMCN1 HNF1A HNF4A HRAS HRNR HYDIN IDH1 IDH2 IFI16 IFI27 IFI30 IFI35 IFI44 IFI44L IFI6 IFIH1 IFIT1 IFIT1B IFIT2 IFIT3 IFITM1 IFITM2 IFNA1 IFNA14 IFNA2 IFNA21 IFNA4 IFNA5 IFNA6 IFNA8 IFNAR1 IFNAR2 IFNB1 IFNE IFNG IFNGR1 IFNGR2 IFNK IFNL1 IFNL2 IFNLR1 IFNW1 IFRD1 IFRD2 IFT80 IKBKB IKBKG IL10RA IL10RB IL11RA IL12A IL12B IL13RA1 IL15 IL20RA IL20RB IL21R IL22RA2 IL2RB IL2RG IL31RA IL36A IL3RA IL4R IL5RA IL6 IL6R IL7R IL9R IREB2 IRF1 IRF2 IRF2BP1 IRF2BP2 IRF3 IRF4 IRF5 IRF6 IRF7 IRF8 IRF9 IRGM IRS2 ISG15 ITGA4 ITGA9 ITSN1 JAK1 JAK2 JUN KAT6A KCNQ3 KDM5C KDM6A KDR KEAP1 KEL KIT KLF4 KLF6 KMT2C KMT2D KMT2E KNSTRN KRAS LEPR LFNG LNPEP LRP6 LRPPRC LRRC37A3 LSAMP LZTR1 MAGEC3 MAGI2 MAP2K1 MAP2K2 MAP2K4 MAP3K1 MAP3K13 MAP3K4 MAP3K5 MAP3K9 MAX MBD1 MDM2 MDM4 MECOM MED12 MED23 MEN1 MET MFNG MITF MLH1 MLLT11 MPL MRPL30 MRPL33 MRPS31 MRPS5 MRTFA MSH2 MSH3 MSR1 MTOR MUC17 MX1 MYB MYC MYCL MYCN NBPF10 NCOR1 NDUFB9 NF1 NF2 NFATC4 NFE2L2 NFIB NIPBL NKX2-1 NKX3-1 NOTCH1 NOTCH2 NOTCH3 NOTCH4 NPAS3 NRAS NTN4 NTRK2 NUGGC NUP107 NUP210L NUP98 NUTM1 OAS1 OLFML2B OR2Y1 OXA1L OXNAD1 PAK3 PALB2 PAX5 PBRM1 PCBP1 PCDH18 PCDHA2 PCDHB12 PCDHGA1 PCED1B PDGFRA PER1 PHF6 PHOX2B PIAS1 PIAS4 PIK3C2B PIK3C2G PIK3CA PIK3CB PIK3R1 PLCB1 PLCG1 PMS2 POLE POLQ POLR2A POLR2B POM121 POT1 PPIAL4G PPM1B PPP2R1A PPP6C PRDM1 PRDM2 PREX2 PRG4 PRKAR1A PRKCD PSG4 PSIP1 PSME1 PTCH1 PTEN PTGS1 PTPN11 PTPRB PTPRK PYHIN1 QKI RAC1 RAD21 RAD51C RAF1 RANBP17 RAPGEF5 RASA1 RASA2 RASSF2 RB1 RBM10 RCAN2 RELN RET RGS3 RHOA RIGI RIPK1 RNF43 ROBO1 ROBO2 ROS1 RPL5 RPS27 RUNX1 SEC24D SERPINB3 SETBP1 SETD2 SETDB1 SF3B1 SIRPB1 SLC27A3 SLIT2 SMAD2 SMAD3 SMAD4 SMARCA4 SMARCB1 SMARCD1 SMO SNX31 SOCS1 SOCS3 SOS1 SOS2 SOX10 SOX2 SOX9 SP110 SPEN SPOP SPRED1 SPTA1 SQSTM1 STAG1 STAG2 STAT1 STAT2 STAT3 STAT4 STK11 SUFU SVEP1 SYK SYNE1 TACC1 TAOK1 TBC1D3B TBL1XR1 TBX21 TBX3 TCF12 TCF4 TCF7L2 TDRD9 TERT TET2 TGFBR2 TGIF1 TJP2 TLR4 TM2D1 TMEM216 TNFRSF1A TP53 TP53BP1 TPTE TPTE2 TRAF6 TRAF7 TRAIP TRERF1 TRPA1 TRRAP TSC1 TSC2 TTN U2AF1 UBC UBR5 UGGT2 USP6 USP9X VDR VHL VIM WASF3 WDR12 WHR1 WNK1 WT1 XBP1 XRN1 ZBTB20 ZFP36L2 ZFX ZNF638 ZNF831
Column: PATH-259-56-s001.xlsx-Table_S2-TARGETED_CAPTURE_PROBE_DESIGN
Caption: Agilent (Santa Clara, CA, USA) SureSelectXT probes using a custom design (supplementary material, Table **S2**)  Table S2. Targeted capture bait design regions  Click here for additional data file

Genes (27): AHCTF1 BNC2 BRAF CASP1 CCND1 CD274 CDK4 CTLA4 FOXP1 GAB2 JAK2 KIT KRAS MDM2 MITF MYC NF1 NOTCH2 NRAS NUP107 PAX5 PDCD1 PSIP1 PTEN SETDB1 SMARCA4 TERT
Column: PATH-259-56-s001.xlsx-Table_S2-Unnamed_2
Caption: Agilent (Santa Clara, CA, USA) SureSelectXT probes using a custom design (supplementary material, Table **S2**)  Table S2. Targeted capture bait design regions  Click here for additional data file

Genes (5): DPH3 NDUFB9 NFKBIE SDHD TERT
Column: PATH-259-56-s001.xlsx-Table_S2-Unnamed_10
Caption: Agilent (Santa Clara, CA, USA) SureSelectXT probes using a custom design (supplementary material, Table **S2**)  Table S2. Targeted capture bait design regions  Click here for additional data file

Genes (547): ABL1 ACAN ACD ACVR1B ACVR2A ADAM29 ADAMTS18 ADAR AFDN AFF4 AHCTF1 AHNAK AJUBA AKAP9 AKT1 AKT2 AKT3 ALK ALPK1 ANK3 ANKRD35 AOX1 APC AQR AR ARFGEF2 ARHGAP21 ARHGAP29 ARHGAP35 ARHGEF2 ARID1A ARID1B ARID2 ASPM ASXL1 ASXL2 ATF6B ATM ATP1B4 ATP2A2 ATR ATRX AXIN1 AXIN2 B2M BAP1 BAZ2B BCL11A BCL2L12 BCL3 BCL9L BCLAF1 BCOR BLM BMPR2 BNC2 BPTF BRAF BRCA1 BRCA2 BRD7 BRWD1 BUB1B C1orf116 CAMTA1 CASP1 CASP8 CBFB CBLB CCDC28A CCND1 CCND2 CCNQ CD1D CD274 CD48 CD58 CDC27 CDH1 CDH2 CDK12 CDK4 CDK6 CDK8 CDKN1A CDKN1B CDKN2A CDKN2B CDKN2C CDX2 CELA3B CEP290 CHD3 CHD6 CHD9 CHEK2 CIC CLCC1 CNOT3 CNOT9 CNTFR COL11A1 COL1A1 COL2A1 COL6A3 COL9A2 CREB1 CREB3 CREBBP CRLF2 CRTC3 CRYM CSF2RA CSF3R CSMD1 CTCF CTNNB1 CUX1 CXCL10 CXCL12 CXCR4 CYLD DAXX DCC DDR2 DDX3X DICER1 DLG2 DNAH17 DNAJC11 DNMT3A DOCK2 EBI3 ECT2L EEF1A1 EGFR EHHADH EIF2AK3 EIF4G1 EIF4G3 ELAVL4 ELF3 EMG1 EP300 EPHA3 ERBB2 ERBB3 ERBB4 ERCC2 ERCC4 ESR1 EYS EZH2 F3 F5 FANCA FANCC FANCD2 FANCE FANCF FANCG FANCI FAS FAT1 FAT2 FBXW7 FCRL1 FCRL4 FGFR1 FGFR2 FGFR3 FGFR4 FLT3 FN1 FOXA1 FOXA2 FOXL2 FOXP1 FRYL FSIP1 FUBP1 GABRA6 GATA3 GATA6 GATAD1 GNA11 GNAI2 GNAQ GNAS GPS2 GRB2 GRIN2A H3-3A H3-3B H3-5 HBD HDAC9 HDLBP HMCN1 HNF1A HNF4A HRAS HRNR HYDIN IDH1 IDH2 IFI16 IFI27 IFI30 IFI35 IFI44 IFI44L IFI6 IFIH1 IFIT1 IFIT1B IFIT2 IFIT3 IFITM1 IFITM2 IFNA1 IFNA14 IFNA2 IFNA21 IFNA4 IFNA5 IFNA6 IFNA8 IFNAR1 IFNAR2 IFNB1 IFNE IFNG IFNGR1 IFNGR2 IFNK IFNL1 IFNL2 IFNW1 IFRD1 IFRD2 IFT80 IKBKB IKBKG IL10RA IL10RB IL11RA IL12A IL12B IL13RA1 IL15 IL20RA IL20RB IL21R IL22RA2 IL2RB IL2RG IL31RA IL36A IL3RA IL4R IL5RA IL6 IL6R IL7R IL9R IREB2 IRF1 IRF2 IRF2BP1 IRF2BP2 IRF3 IRF4 IRF5 IRF6 IRF7 IRF8 IRF9 IRGM IRS2 ISG15 ITGA4 ITGA9 ITSN1 JAK1 JAK2 JUN KAT6A KCNQ3 KDM5C KDM6A KDR KEAP1 KEL KIT KLF4 KLF6 KMT2D KMT2E KNSTRN KRAS LEPR LFNG LNPEP LRP6 LRPPRC LRRC37A3 LSAMP LZTR1 MAGEC3 MAGI2 MAP2K1 MAP2K2 MAP2K4 MAP3K1 MAP3K13 MAP3K4 MAP3K5 MAP3K9 MAX MBD1 MDM2 MDM4 MECOM MED12 MED23 MEN1 MET MFNG MITF MLH1 MLLT11 MPL MRPL30 MRPL33 MRPS31 MRPS5 MRTFA MSH2 MSH3 MSR1 MTOR MUC17 MX1 MYB MYC MYCL MYCN NBPF10 NCOR1 NDUFB9 NF1 NF2 NFATC4 NFE2L2 NFIB NIPBL NKX2-1 NKX3-1 NOTCH1 NOTCH2 NOTCH3 NOTCH4 NPAS3 NRAS NTN4 NTRK2 NUGGC NUP107 NUP210L NUP98 NUTM1 OAS1 OLFML2B OR2Y1 OXA1L OXNAD1 PAK3 PALB2 PAX5 PBRM1 PCBP1 PCDH18 PCDHA2 PCDHB12 PCDHGA1 PCED1B PDGFRA PER1 PHF6 PHOX2B PIAS1 PIAS4 PIK3C2B PIK3C2G PIK3CA PIK3CB PIK3R1 PLCB1 PLCG1 PMS2 POLE POLQ POLR2A POLR2B POM121 POT1 PPIAL4G PPM1B PPP2R1A PPP6C PRDM1 PRDM2 PREX2 PRG4 PRKAR1A PRKCD PSG4 PSIP1 PSME1 PTCH1 PTEN PTGS1 PTPN11 PTPRB PTPRK PYHIN1 QKI RAC1 RAD21 RAD51C RAF1 RANBP17 RAPGEF5 RASA1 RASA2 RASSF2 RB1 RBM10 RCAN2 RELN RET RGS3 RHOA RIGI RIPK1 RNF43 ROBO1 ROBO2 ROS1 RPL5 RPS27 RUNX1 SEC24D SERPINB3 SETBP1 SETD2 SETDB1 SF3B1 SIRPB1 SLC27A3 SLIT2 SMAD2 SMAD3 SMAD4 SMARCA4 SMARCB1 SMARCD1 SMO SNX31 SOCS1 SOCS3 SOS1 SOS2 SOX10 SOX2 SOX9 SP110 SPEN SPOP SPRED1 SPTA1 SQSTM1 STAG1 STAG2 STAT1 STAT2 STAT3 STAT4 STK11 SUFU SVEP1 SYK SYNE1 TACC1 TAOK1 TBC1D3B TBL1XR1 TBX21 TBX3 TCF12 TCF4 TCF7L2 TDRD9 TERT TET2 TGFBR2 TGIF1 TJP2 TLR4 TM2D1 TMEM216 TNFRSF1A TP53 TP53BP1 TPTE TPTE2 TRAF6 TRAF7 TRAIP TRERF1 TRPA1 TRRAP TSC1 TSC2 TTN U2AF1 UBC UBR5 UGGT2 USP6 USP9X VDR VHL VIM WASF3 WDR12 WHR1 WNK1 WT1 XBP1 XRN1 ZBTB20 ZFP36L2 ZFX ZNF638 ZNF831
Column: PATH-259-56-s001.xlsx-Genes_in_Panel-Unnamed_0
Caption: Agilent (Santa Clara, CA, USA) SureSelectXT probes using a custom design (supplementary material, Table **S2**)  Table S2. Targeted capture bait design regions  Click here for additional data file

Paper: PMC10098817
